Paper: PMC9200849 (part 1 of 2)
Source: Rummagene, which extracts columns of genes from supplementary tables. Genes are given as human symbols even where the study used another organism, and not in the table's order.

Column: 41467_2022_31086_MOESM4_ESM.xlsx-SI-Data_2-Unnamed_15
Caption: strong support of a distributed genetic architecture in the hippocampal formation. Multivariate GWAS revealed **1**  Supplementary Data 1-19
Genes (139): HAS3, SH3GL2, SHH, SUFU, TNIK, ADAM15, PCMT1, LRRK2, FGF18, SSH2, PRKAR2A, WWC1, CHSY1, STX8, MAST4, VSTM4, RAD51B, RREB1, INVS, AFF1, HDAC9, STMN4, ATOX1, TFDP2, PLXNA2, ANKS1A, AUTS2, PDZRN4, NUAK1, TMEM106B, CCDC88C, ORC5, COL21A1, HRK, POU3F3, FAM53B, ROR1, PLEKHG1, ROBO2, AKAP13, KIAA0825, ADGB, ADAMTS18, CDK10, ZIC4, RIN3, CDC42EP1, SLC39A8, NBEAL1, ZNF398, PYGB, ENPP2, SEMA3A, NTN4, ADAMTS9, FOXL2NB, SLC4A1, MAP3K1, RUNX2, RASL11B, GNA12, PARP11, ACP2, NEUROD6, ASTN2, THSD4, VEGFA, EPRS1, AXDND1, OCIAD1, MACF1, FOXG1, MED27, SIRAL2, NUP210L, IL34, FZD3, GLIS3, C16orf95, NRP1, PRODH, DAAM1, DMRT1, BCL11B, CAMTA1, COLEC10, PTCH1, CTNND2, DENND1A, LACTBL1, DHRS13, SOX5, SAMD5, ZNF423, PXN, ZBTB20, DMRTA1, APOE, TRPS1, ALX4, EML1, TCF4, ARF1, SSBP3, LRRC4B, DYSF, DACT1, MEIS2, GMNC, CFAP61, TMEM151A, ASB7, FAF1, MSRB3, LRP8, MAPK3, P4HA2, BICD1, CCDC91, SPTBN1, L2HGDH, VANGL2, JAG1, DPP4, NDRG4, LAMC1, ERC2, KCNK2, CYRIA, AFAP1L1, DEPDC1B, POLR1F, IRAG1, MOBP, VIT, TPX2, RSPO2, SLIT2, MAST2

Column: 41467_2022_31086_MOESM4_ESM.xlsx-SI-Data_3-Unnamed_10
Caption: strong support of a distributed genetic architecture in the hippocampal formation. Multivariate GWAS revealed **1**  Supplementary Data 1-19
Genes (447): YIF1A, GNA12, LHPP, KIAA0586, DEFB116, IP6K2, ANKRD13B, QRICH1, KCNN3, LAMB2, SLC27A3, MAPK3, ERVMER34-1, THSD4, BCL2L1, TNIK, FOXS1, L2HGDH, P4HA2, ATP1B3, SOAT1, DEFB121, EML1, ID1, UPK3A, KCTD13, USP19, KLC2, EPHB2, ARHGAP27, PTCH1, CHTF8, DEFB115, SLC4A1, SMC1B, GDPD3, CDK10, NUFIP2, PLXNA2, MYBPC3, SPRING1, MYL11, SAMD5, EPRS1, ACSL6, COX4I2, HAPLN1, NEUROD6, RBM5, PARP11, TMED6, GNAI2, SNTB2, FOXG1, SLIT2, ORC5, KLF3, KCNK2, MAGOH, EFNA3, MST1R, MSRB3, FZD3, HM13, KIAA0825, CYP17A1, CDC42EP3, TBC1D10B, ARF1, STIL, HAX1, DENND1A, SUFU, CHMP1A, PIPOX, GINS1, DNAJC11, MUC19, GATAD2B, INTS3, TOMM20L, BANK1, NT5C2, XKR6, WDR6, MYLK2, TMEM219, ARMH4, DPP7, POU2AF2, DGCR6, LATS1, AKAP13, PACS1, PDE8A, MEIS2, ALPK1, MAST2, PIK3R3, CFAP141, CTNND2, SFXN2, LRP8, RIN3, LRRK2, ERC2, PDZRN4, UBTF, NR1H3, FANCA, SLC6A4, ZAR1, DDB2, VANGL2, TUBB3, CRTC2, NEUROG2, MTMR9, SLC4A10, GATA4, MACF1, PPP1R3B, SEMA3F, APEH, ARIH2, PCGF6, DMRTA1, CRHR1, SPIRE2, ATOX1, ROR1, INVS, IBA57, ADGB, SF3B3, NANP, NCKAP5, ABHD12, CZIB, OBSCN, DHRS13, RELN, DOCK3, CNIH2, MAPT, WNT3, SH3GL2, ZBTB20, NBEAL1, MFHAS1, CAPZB, FBXW8, TIPARP, WNT5A, AFAP1L1, TOMM40, WBP1L, DAAM1, SIRAL2, UBAP2L, COLEC10, OCIAD2, KRTCAP2, CYRIA, RAPSN, KATNA1, FGF18, TANGO6, GNA13, ZNF423, AFF1, DEFB119, HTR1D, DEFB135, ACTR1A, SPTBN1, NTN1, GPX1, RPSA, CREB3L4, ZNF398, STX17, ROBO2, CDC42EP1, SOX5, DEFB123, GLRA1, SLC35G5, DMRT1, TRIM8, FLOT2, JTB, RUNX2, RASL11B, PPP4R3A, HRK, TFDP2, PHF12, PRKAR2A, ASH1L, PLEKHG1, TMEM106B, KLHDC8B, MSRA, RREB1, USP46, GLIS3, RNF123, TCF4, MED27, NDRG4, RBM6, ENTPD6, ARRDC4, LTAP1, GUK1, WIF1, FOXE3, HAS3, TESK2, FZD10, PLEKHM1, TCF25, HEATR5B, LMO3, SSBP3, TCTA, NR2F1, MRPS9, DEPDC1B, ARL3, ERP44, IRAG1, ENPP2, BLK, FAM222B, POLR1F, CYP20A1, RAB1B, BORCS7, GMNC, SAPCD2, RAET1G, SETD9, NDUFAF3, NSRP1, ERI1, DEFB136, SAXO6, EXTL3, PIAS1, UTP4, CDKN2C, DMAC2L, FAM53B, KLHL8, DPM3, FDFT1, EFNA1, MAL2, SLC22A5, TPM3, CELF1, DEFB134, AUTS2, CLDN23, ACP2, ARID4A, MADD, LAMC1, KANSL1, VIT, APOC1, TPX2, CPT2, CDHR4, SCFD2, C3orf62, UAP1L1, RSPO2, LRRC4B, DUSP15, ASTN2, VSTM4, DPP4, SLC22A4, COG4, CACNA2D2, DENND4B, SLC25A20, SLC39A8, FOXD2, EEF1AKMT2, DACT1, NUP210L, G3BP1, AXDND1, PKDCC, CSF2, IHO1, RNFT2, FAF1, SPATA33, GON4L, PDCD11, LEKR1, BSN, ICA1L, ZNF282, IL3, RHOA, NECTIN2, HDAC9, NTN4, ALX4, LRP11, RAD51B, NINL, CIMIP7, TMEM151A, ZIC1, PXN, ADAM15, NICN1, WDR12, SLC39A1, C1orf35, ZNF786, CORO1A, MST1, ZGRF1, SHH, ADAMTS9, EML6, DEFB118, MAST4, TANK, PAPPA, NSF, CCDC71, PPIL4, RAB3GAP2, NUAK1, RP1L1, P4HTM, LEMD3, PKLR, DMRT3, CATSPERB, BPNT1, PCMT1, ACKR3, PYGB, CD2BP2, AMZ1, FOXL2NB, CNNM2, C16orf95, NCKIPSD, CCDC91, ABI2, DMRTA2, WNT3A, CFAP61, TESC, WWC1, VEGFA, SSH2, STMN4, LARP7, DALRD3, TBX6, MAN1B1, C4orf36, MOBP, SLC68A1, ARB2A, BMP8A, TERF2, LACTBL1, STRN, COL21A1, USP4, MICOS10-NBL1, FGD4, DPEP1, ANKS1A, NFKB1, GCN1, CMPK1, ERAL1, CRYBA1, IP6K1, POU3F3, CAMKV, CHSY1, TRAIP, NUP43, SLC30A10, CAMTA1, STX8, DYSF, COG8, ARL17B, GPR135, CSTPP1, FRYL, FAM167A, BICD1, IL34, SLC10A4, MRPL55, MON1A, UBA7, EFCAB5, ZNF425, JAG1, ITPRID1, OCIAD1, DCST1, DAG1, ADAMTS18, TNKS, MIER3, NIP7, TMEM273, CCDC163, SLC38A3, APOE, ABRAXAS2, SF3B2, CCDC88C, RAB13, CDKL1, ZIC4, BCL11B, SEMA3A, TRPS1, GINM1, CORO6, PRODH, PSMD14, PRAG1, ASB7, VCAN, NRP1, MAP3K1

Column: 41467_2022_31086_MOESM4_ESM.xlsx-SI-Data_4-Supplementary_Data_4_Mapping_of_significant_HIP_loci_to_genes
Caption: strong support of a distributed genetic architecture in the hippocampal formation. Multivariate GWAS revealed **1**  Supplementary Data 1-19
Genes (890): NTN4, GNA13, PDIA4, CIT, FZD9, NDUFAF3, FMNL1, CIMIP6, SLC25A39, RPS23, TRMU, SPRING1, C12orf43, FOXS1, SHE, EIF2B3, PFKFB4, IARS2, FAM89B, LAMC1, HEATR5B, CTSF, FLAD1, PYGB, GJC2, SOAT1, ZNF764, BLK, BDH2, CIMIP2A, ZNF747, RNF208, ERI1, SLC50A1, NPR1, MAST4, FAM20B, MAPKAPK3, SLX1B, PRODH, LRRC37A3, CFAP141, NPDC1, DPP7, VIT, RSPO2, EFNA3, DEFB135, ELOVL3, LATS1, CRTC2, SPATA2L, ZFP90, RNFT2, DBF4B, FAF1, SLC6A4, ARF1, TANK, PLA2G2D, ARL3, FLOT2, ZFP36L1, KLHDC8B, TIMM9, HYAL2, CSF2, CALHM2, FIBP, MUC1, NCKIPSD, DEFB107B, ICA1L, TBC1D17, CHCHD5, ZIC1, DEFB123, NR2F1, DHRS7, RAB3GAP2, KCNN3, PIPOX, EIF2S1, CACNA2D2, RASL11B, DMAC2L, GON4L, UPK3A, MTX1, SLC68A1, QRICH1, SMC1B, JTB, RAPH1, FAM43A, GUK1, TOMM40, TRIP11, AS3MT, CPT2, SDF2, CYP46A1, BLTP3A, HPCAL4, EFNA4, ERP44, GPR135, SGCB, ERCC8, MIER3, NBEAL1, SNAPIN, UST, COL7A1, ADAM15, SOS2, LSMEM2, LEMD3, GDPD3, SOX9, TAF11, PMVK, TNKS, SLC28A1, ADAMTS10, ZNF423, TPX2, EFTUD2, TPM3, NR5A1, NTN1, NDUFAF2, DEFB116, SCUBE3, COL21A1, NIPAL1, NOLC1, NUAK1, MSTO1, DEFB121, GBF1, DPEP1, YPEL3, HCK, ZNF276, DOC2A, ALX4, ATL1, DEF8, ACTR10, PACSIN3, ADAMTSL1, H2BC26, PDZK1IP1, ACSL6, C3orf62, ZNF688, TMEM141, FNIP1, SLC10A4, MAP3K1, UTP4, OXCT2, VSTM4, THAP3, SHISA5, DSCC1, ZGRF1, DEPDC1B, INKA1, ERC2, CYSRT1, MYO18A, SF3B2, GPBP1, QPRT, ARID4A, NDOR1, VSX1, TCTA, TSPAN1, CISD2, CTSB, VAMP3, ANKRD55, MSRB3, ATP5MK, MADD, TREX1, KLHL8, NFAT5, CHRM4, HAS3, RNF123, RIN1, CHMP1A, UBE2D3, S100A4, PPP4R3A, SPARC, TXNDC5, FDFT1, TBX6, WNT5A, SLC27A3, USP19, TSLIG2, ZNF783, ASTN2, HYAL1, HARBI1, ILRUN, SPTBN2, NMT1, YIF1A, LRRK1, SHROOM1, MMACHC, UROD, COG8, SPDYC, ARIH2, ZNF212, PPP1R3B, TMED6, RPSA, LHPP, PRDX1, FOXG1, RBM5, SMPD3, ZCCHC10, BCL11B, FAT1, CAPN1, CORO1A, CDHR4, NUFIP2, PACS1, UBTF, RNF11, CDH1, TNIK, ZAR1, ZNF771, CAMTA1, RUNX2, BLMH, SEZ6, SEPTIN1, HM13, DMRT3, EDF1, ANKRD13B, LHX2, MAPT, CYB5B, MOBP, ADGB, CDKN2C, DAP3, GLIS1, BICDL1, B4GAT1, ATP8B2, DEFB119, CIMIP7, EHBP1L1, AMIGO3, RAB13, SOWAHA, ARRDC4, SMURF2, LRRK2, TESK2, ENTREP3, H3-4, FBXO21, FZD2, MYL11, DMRTA2, TBC1D30, TAL1, GRN, DENND1A, CST7, NQO1, CCM2L, HSD17B3, GNAT1, WWC1, SLC30A10, NAA80, MTMR9, ZCCHC14, MICOS10, UBE2Q1, SLC25A20, TIPARP, LTAP1, ZRANB1, SAPCD2, TAF5, GMNC, CDC42EP1, COG4, VANGL2, ZNF425, UAP1L1, SLAIN2, AJM1, GLIS3, UBA7, TOP6BL, NSF, LRP11, ARHGAP27, NEIL2, CCDC91, OCIAD1, P4HTM, UQCRC1, EFCAB14, PGM1, TRIM9, MTCH2, PCGF6, TRIM32, FAM53B, STX8, NIP7, TMEM106B, SPN, OBSCN, GPR45, SPATA33, FCSK, KIAA0586, SUPT3H, ZNF705G, HDAC9, ASB7, ARB2A, FRYL, FAM170B, POU3F3, SLC39A8, ZNF337, TESC, MPP2, SEMA4A, DEFB115, CUEDC2, RBM6, NR1H3, CAMP, PDE8A, MACF1, ULBP2, ZNF48, GDF9, CYB5R5, GRK2, FDPS, DNLZ, DEFB130A, NECTIN2, MRPL49, FAM117B, DHRS13, RDX, NPRL2, AMDHD1, RASSF1, BICD1, IP6K1, COX4I2, ETFBKMT, CARF, ATRIP, DENND4B, DMRT1, WDR12, KAT8, ALPK3, SPPL2C, SLC22A4, TFDP2, CHTOP, TOMM20L, S100A13, TRPS1, PIK3R3, BOLA2, IMPDH2, ULBP1, RPEL1, DAG1, GFAP, GSDME, CHRNA2, QARS1, SEMA3F, DAAM1, RNASEH2C, DCST2, PCNX4, ITGAL, DEFB136, MAP4K5, AARS1, IRF1, THSD4, ARL17B, NME6, GINM1, RNF141, EFCAB13, LYPD1, ABHD12, GRAMD2A, TRIM17, SAMD5, PRSS38, HEXIM1, EPS15, CASQ1, MYBPC3, IBA57, RREB1, GRIP1, CCDC88C, NOS1, CDC42SE2, NELFB, PTPN13, C1orf35, SPIRE2, ABHD15, FAM180B, HRK, RHOA, TUBB3, INVS, VPS9D1, RIN3, GJC1, ZC3H12D, QPCT, MED27, ZIC4, STRN, S100A5, DUSP15, TSPYL6, MSRA, KDM2A, SUFU, SUPT6H, ERAL1, CELSR3, MUC19, DGCR2, NUP43, GATA4, ENPP2, FGD4, BPNT1, PAPPA, CHST12, TTLL9, ROBO2, MAPK3, NEK8, DCAKD, COMMD7, POMGNT1, FOXD2, IL34, APEH, CORO6, SSNA1, TUSC2, CDC25A, ASPHD1, ZNF32, PRR29, SPARCL1, ZNF408, BANF1, IFIH1, PRKAR2A, RAET1E, GATAD2B, WDFY4, CDK10, SLC35G5, ID1, KBTBD4, ELOVL7, P4HA2, CXCL12, FAM167A, CAPZB, MAGOH, MDK, PLXNA2, PGLYRP3, MFHAS1, SYCE1L, YY1AP1, FBLL1, STH, PCMT1, HPDL, KRTCAP2, SETD9, ZNF398, NPIPB13, IHO1, HCN3, RNF187, IFRD2, TRAIP, GPX1, PDF, ARHGAP22, HECTD3, BCL2L1, FANCC, TPRN, SEMA3A, SLX1A, ORC5, MAL2, ANKS1A, NDUFS5, RNASEL, GTSE1, JAG1, LEAP2, CWH43, C17orf58, XKR6, VAC14, DALRD3, GCN1, AKR7A2, ARMH4, UCN2, LRFN4, DPM3, EML6, LARP7, TRIM35, LINS1, POU5F2, IRAG1, ZNF705B, NICN1, DACT1, ZNF785, LGALS2, VWDE, BOLA2B, ABI2, PKLR, INTS3, TOR3A, GNL3L, GAL3ST3, WWP2, USP17L2, PITX3, INPP5E, IL3, OCIAD2, STPG3, UQCRQ, USP46, TMEM273, FOSL1, FZD10, TBR1, SSBP3, AXDND1, ZNF282, SSR1, ADAMTS9, SLC39A1, SEC11A, CFAP61, ATOX1, L3HYPDH, CAMKV, CNIH2, LENEP, LRRC37A2, CLEC18C, FAU, FANCA, PABPC4, COLEC10, G3BP1, BANK1, ASH1L, GNAI2, MEIS2, ZNF608, PSMC3, PRSS55, CRYAB, PSMA3, FBXW8, KIAA0825, KANSL1, BSN, VPS4A, ROR1, SIRAL2, GMPPB, VCPKMT, CHSY1, NPIPB11, PHF12, TMEM219, NOB1, CLEC18A, SMIM29, TRIM46, GOSR1, PRMT7, MRPL55, ZNF592, GNA12, RNF224, WIF1, CRHR1, DPP4, ARL17A, FBRS, CATSPERB, TLCD1, DIO1, CD248, SNTB2, PTCH1, ZSCAN2, NINL, FZD3, RPL23A, S100A16, ACP2, GINS1, CNNM2, FBXO16, MAST2, EEF1AKMT2, ERVMER34-1, GBA1, RPLP0, FAM86B2, LEKR1, LACTBL1, SFXN2, SLC4A1, CYRIA, CATSPER1, CRYBA1, ADAR, SLC22A5, ITGA4, SLC66A1, CALHM1, AFF1, CD2BP2, SULT1A3, PDRG1, PDCD11, TRIM8, APOC1, CREB3L4, NMB, SF3B3, MXRA7, SPTBN1, CCDC51, TRAF4, REM1, INA, CHTF8, NPL, PLEKHM1, S100A6, SREK1, TMEM89, PPIL4, HAPLN1, EXTL3, ENTPD6, TLR1, JMJD4, TERF2, VCAN, SOX7, TP53I13, FOXD3, RUSC1, AKAP13, PROCA1, CCDC183, SAV1, GIT1, ALPK1, STX17, ZBTB20, ADAMTS18, ZSWIM5, CELF1, SLC9B2, PDPR, MMP21, CLDN23, LRP4, RPL10A, DMRTA1, NEUROG2, MC1R, DEFB118, ANAPC2, RIBC2, THBS3, NANP, PDZRN4, WDR6, BEST4, PBXIP1, GRIN1, AFAP1L1, CDK15, DCTPP1, MST1R, RAET1L, C7orf33, KLC2, MST1, PKDCC, ZNF768, SCFD2, PABPN1L, H2AC25, TEX38, MUTYH, IL13, TCF4, CCDC71, L2HGDH, RP1L1, DEFB134, INO80E, PXN, CSTPP1, TOE1, TRAF2, BRMS1, TCF25, STMN4, SSH2, OGA, APOE, NT5C2, WNT9B, MON1B, TUBB4B, WNT3, EML1, CDKL1, SLC4A10, LAMC2, ARFGAP2, MRPS9, EFNA4-EFNA3, DDB2, UBAP2L, TTYH3, C4orf36, CDC42EP3, RAB34, ATG13, WNT3A, AUTS2, DOCK3, KLF3, SAXO6, RAB1B, CST6, CZIB, RAPGEF6, PTPRJ, PSD, RIT1, PTPMT1, PLA2G2E, PRRT2, C8orf74, DNM1L, FAM222B, MON1A, MTSS2, DPYD, RAPSN, LAMB2, NUP210L, SLC29A2, TMA7, AMZ1, AQP10, NSRP1, FOXE3, CCDC85B, PINX1, KCTD13, RAET1G, LRP8, RFC5, TANGO6, CYP20A1, FBXL15, WBP1L, IP6K2, FBXW12, AMT, ZG16, TBC1D10B, SLC26A6, PPP4C, PDLIM4, TMEM151A, EFCAB5, ZNF786, EVL, C16orf95, PXDN, NCK2, RAD51B, SLC34A3, LRRC37A, MAN1B1, GLRA1, ATP1B3, BMP8A, CR1, EXOSC6, RPS27, TMEM203, FAM86B1, STIL, GPATCH8, EPRS1, PLEKHG1, PSMD14, ABRAXAS2, NCKAP5, ZNF589, MAP2K5, DGCR6, BORCS7, HAX1, FGF18, RWDD3, SNRPC, CCN3, MYLK2, CHRNB2, HYAL3, KMT2E, EFNA1, KATNA1, RAB23, MTHFSD, SPATA32, SPI1, S100A7A, CALHM3, CYP17A1, ACTR1A, SNAP47, CMPK1, DCST1, USP4

Column: 41467_2022_31086_MOESM4_ESM.xlsx-SI-Data_4-Unnamed_1
Caption: strong support of a distributed genetic architecture in the hippocampal formation. Multivariate GWAS revealed **1**  Supplementary Data 1-19
Genes (890): NDOR1, TMEM106B, TMA7, CASQ1, DOC2A, NR5A1, CNIH2, BDH2, FBRS, USP46, VSTM4, ARRDC4, C12orf43, SAV1, SPRING1, LSMEM2, CAMKV, EDF1, KLF3, ENPP2, ABHD12, SPATA2L, DEFB115, ZNF783, RIN1, TOMM20L, ZNF212, MTX1, DALRD3, TRIP11, CAPN1, RAPSN, ZNF764, HDAC9, ZNF785, CCDC71, WWP2, EML1, NUP43, LRP11, RNFT2, SOX9, HYAL2, TPX2, CIMIP6, HARBI1, RNASEL, CDHR4, RPLP0, GOSR1, HEXIM1, PLEKHG1, RPS27, DEFB107B, CREB3L4, HAS3, LAMC2, LARP7, ARL17A, SLX1B, SLC6A4, MACF1, DNLZ, COX4I2, ZNF747, APOE, UCN2, SAMD5, KIAA0825, TBC1D17, IL34, ALPK3, DEFB116, VWDE, GPATCH8, CR1, ZC3H12D, SMC1B, IP6K2, DPEP1, PABPC4, APEH, SFXN2, SLC22A5, BORCS7, FGD4, NCK2, DCTPP1, ENTPD6, SIRAL2, MUTYH, CD248, CLEC18C, CSTPP1, ZCCHC14, PMVK, C3orf62, RSPO2, FCSK, FMNL1, UST, RAB3GAP2, PRSS38, SGCB, GNA12, THBS3, GRAMD2A, RNF187, MED27, ADAMTS10, PABPN1L, PDZK1IP1, FAT1, SHROOM1, STRN, SPTBN1, KCTD13, TRIM46, DCST2, KBTBD4, TMEM273, PAPPA, PGM1, WDR6, VIT, GSDME, H2AC25, CIMIP2A, RASSF1, CHRM4, NOB1, HYAL1, DEFB134, OCIAD1, MST1R, GMPPB, NMT1, SPARCL1, MAPKAPK3, BANK1, SLC4A1, RBM5, ALX4, RPL10A, CATSPERB, DEFB119, C16orf95, RAPGEF6, GPBP1, MON1B, NR1H3, ALPK1, HCK, SLC50A1, SLC25A20, EXOSC6, VSX1, MAPK3, AJM1, RPL23A, TBR1, CELF1, CXCL12, SMURF2, CHTF8, EIF2B3, NCKIPSD, ABHD15, NPIPB11, MFHAS1, PCMT1, TPRN, CHTOP, WNT3A, DHRS13, ERCC8, GDF9, SCUBE3, NINL, DEFB135, STIL, ZNF608, ELOVL7, STH, FBXL15, ZNF688, FBXO21, DBF4B, S100A7A, CISD2, KMT2E, HCN3, SLC28A1, TLR1, CFAP141, PFKFB4, AMIGO3, UTP4, EFNA3, LYPD1, GINS1, CDC25A, TCTA, ETFBKMT, ARMH4, LEKR1, SLC27A3, GLRA1, FRYL, RNF11, ZIC4, FANCC, VAMP3, UBA7, LAMC1, TTLL9, ITGAL, TMEM203, AFAP1L1, GNL3L, PPIL4, VAC14, DEFB130A, DENND1A, DPP7, THAP3, DAAM1, H2BC26, INVS, ULBP2, RBM6, ACTR1A, UQCRC1, PACS1, HAPLN1, PROCA1, PRR29, SLAIN2, RUSC1, ARIH2, HAX1, MYBPC3, TREX1, ZNF786, TRMU, ABI2, JAG1, LHPP, MPP2, COG4, APOC1, POU3F3, GBA1, GDPD3, GRN, CTSF, CD2BP2, MTCH2, NQO1, WWC1, SOWAHA, SPPL2C, DGCR6, TRIM32, MSRA, ROR1, GLIS3, ZAR1, DUSP15, NDUFS5, CDC42SE2, TANK, DAP3, PBXIP1, CDKN2C, TRIM9, SUPT6H, SLC25A39, LACTBL1, EFCAB13, PRDX1, SAXO6, ZSCAN2, ICA1L, FAF1, MYL11, SOS2, IFRD2, SLC4A10, TAF11, G3BP1, ATOX1, MAPT, ERI1, IHO1, RNF123, IRAG1, DHRS7, STX8, VCPKMT, SEZ6, UAP1L1, PTPRJ, TANGO6, FOXS1, CLEC18A, ARB2A, MAP3K1, CHSY1, AMZ1, ZNF32, MUC1, ADAMTS18, DIO1, GBF1, FAM170B, LINS1, DCST1, ATP1B3, RREB1, GNAI2, ZNF768, ARHGAP22, PKDCC, EFNA4, WDFY4, NTN1, PDCD11, PIPOX, UBTF, OGA, TAF5, CHRNA2, LRRK2, SULT1A3, MRPL55, USP4, PXN, ERVMER34-1, TRIM17, FIBP, FLAD1, ATP8B2, PKLR, PLA2G2E, EHBP1L1, PLXNA2, DEFB121, FZD10, MMACHC, FAM180B, TERF2, MICOS10-NBL1, CCDC183, CARF, IL3, ARFGAP2, MC1R, PITX3, LRRC37A, PSD, OBSCN, SCFD2, PDF, DCAKD, TRAIP, GLIS1, WDR12, TMEM219, BSN, NDUFAF3, LTAP1, NOLC1, SLC30A10, PDZRN4, RPSA2, ARF1, ADGB, GTSE1, ASB7, STX17, FNIP1, ZIC1, OXCT2, HRK, MSRB3, TFDP2, SUFU, S100A16, CRYBA1, PDIA4, SLC9B2, NT5C2, FAM43A, C4orf36, VANGL2, GCN1, RNF208, KAT8, BICD1, OCIAD2, ILRUN, ANAPC2, SLC39A1, TMED6, DAG1, FBXO16, SEMA3A, CYB5R5, ADAMTSL1, ASH1L, LRRK1, VCAN, PRRT2, TCF4, SEMA4A, PGLYRP3, BICDL1, FANCA, GRK2, PSMD14, SNAP47, CPT2, PPP4C, POMGNT1, WIF1, MRPS9, CYP20A1, FAM89B, CDC42EP1, RHOA, TRPS1, MTSS2, VPS4A, RAET1G, BOLA2B, ARL3, MRPL49, TBC1D30, HECTD3, ZNF592, SLX1A, SLC68A1, CDH1, DACT1, PACSIN3, GJC1, CALHM1, SOX7, DEFB118, RPEL1, ASTN2, MAP4K5, DMRT3, WNT5A, SSH2, SNAPIN, ITGA4, PTCH1, LAMB2, IARS2, LEMD3, RNASEH2C, RNF224, MAP2K5, CLDN23, BANF1, NMB, TBX6, KLC2, GIT1, EIF2S1, RIN3, PPP1R3B, CYP46A1, TTYH3, INO80E, PINX1, PCNX4, ANKRD55, AMT, RWDD3, STPG3, P4HTM, IRF1, SPTBN2, COL21A1, SMIM29, UPK3A, FDFT1, L2HGDH, NTN4, CDKL1, ULBP1, FAM86B1, ABRAXAS2, HYAL3, TESC, RIBC2, CUEDC2, RAET1E, AUTS2, USP17L2, DEPDC1B, P4HA2, LRFN4, CATSPER1, NCKAP5, MICOS10, CAMP, ZNF705G, CHMP1A, GINM1, TUSC2, FAM20B, CSF2, CAMTA1, NEIL2, MTHFSD, GRIN1, RAD51B, SDF2, SPATA32, FAM222B, MIER3, ZNF337, RAPH1, ASPHD1, RFC5, HPCAL4, RNF141, PRODH, UBE2D3, UQCRQ, THSD4, SHE, NFAT5, DEFB123, ZCCHC10, GNA13, NIP7, EXTL3, S100A6, RAB34, CTSB, FAU, C8orf74, NICN1, ARID4A, NUAK1, YPEL3, ATP5MK, CCDC88C, TSPAN1, SLC22A4, S100A13, KCNN3, LHX2, XKR6, PTPMT1, PYGB, SEMA3F, QPRT, EVL, PLA2G2D, LENEP, GRIP1, BLK, H3-4, ANKRD13B, CYSRT1, BMP8A, CIMIP7, ZSWIM5, ZNF705B, POU5F2, CORO1A, ADAM15, NEUROG2, GATAD2B, ZFP36L1, RIT1, RPSA, ERP44, SNRPC, MYO18A, USP19, CDK10, MAGOH, FDPS, JTB, NDUFAF2, FAM86B2, SOAT1, TESK2, ZNF771, EFCAB14, GNAT1, DPM3, PSMA3, ATRIP, ZNF423, ACTR10, CWH43, KRTCAP2, GPX1, BLMH, RUNX2, MOBP, ACP2, DPYD, CCDC91, IL13, VPS9D1, ZNF408, PRMT7, NUP210L, INPP5E, MAP1LC3B2, FOXG1, FBLL1, AQP10, SPATA33, NME6, CAPZB, FBXW12, CCDC85B, SSR1, FOXE3, TSLIG2, WBP1L, CALHM2, PIK3R3, CHST12, ERC2, NSF, SAPCD2, DMAC2L, NPRL2, CCDC51, CELSR3, KATNA1, QRICH1, EFTUD2, MTMR9, CYP17A1, DPP4, PRSS55, DNM1L, GON4L, MSTO1, TUBB3, MMP21, DOCK3, CALHM3, SNTB2, PDLIM4, TIPARP, GJC2, S100A4, ZNF425, ERAL1, YY1AP1, DSCC1, SEC11A, NANP, NBL1, CYRIA, MDK, ANKS1A, AARS1, FAM167A, DMRT1, SLC29A2, CORO6, TMEM89, TMEM151A, DDB2, TEX38, INKA1, FZD2, RAB23, LRRC37A3, BRMS1, C17orf58, NELFB, NUFIP2, FGF18, AMDHD1, IP6K1, BCL11B, ADAMTS9, SLC66A1, SLC10A4, FOXD3, C7orf33, FZD9, TRAF2, BCL2L1, MUC19, MYLK2, ZNF282, ARL17B, TBC1D10B, HPDL, GUK1, FAM117B, SETD9, ROBO2, RAB13, ATL1, NPDC1, ZNF48, CACNA2D2, C1orf35, CRHR1, SF3B3, AS3MT, TRIM8, PRKAR2A, MAN1B1, GPR45, GMNC, SMPD3, ZNF398, TXNDC5, WNT3, ADAR, BPNT1, ZGRF1, RPS23, TOE1, ACSL6, SHISA5, FBXW8, PRAG1, PHF12, UROD, INA, UBE2Q1, DEF8, PDRG1, ZNF276, CCM2L, PAGR1, HSD17B3, TOR3A, DMRTA1, IMPDH2, NR2F1, PCGF6, LRP4, TIMM9, SPDYC, TUBB4B, INTS3, NPL, SLC39A8, KLHL8, ZFP90, ENTREP3, LGALS2, LRP8, SLC35G5, REM1, PDE8A, SPI1, NECTIN2, ZBTB20, ORC5, EPRS1, NEK8, FLOT2, TPM3, TCF25, DEFB136, ARHGAP27, NOS1, DENND4B, SPARC, TNIK, FOXD2, MAST4, SPN, CNNM2, FZD3, RAB1B, KLHDC8B, PXDN, PPP4R3A, CDC42EP3, TOP6BL, IFIH1, HEATR5B, SLC26A6, EEF1AKMT2, TRAF4, RDX, UBAP2L, PDPR, YIF1A, MADD, EFCAB5, ZNF589, CRYAB, CIT, TSPYL6, AXDND1, TMEM141, SSNA1, TRIM35, EML6, WNT9B, CZIB, SYCE1L, MAL2, CFAP61, QPCT, CCDC163, ID1, CST7, SSBP3, PSMC3, S100A5, KANSL1, TP53I13, AKAP13, FOSL1, GFAP, RP1L1, AFF1, GPR135, TAL1, ZRANB1, COG8, EFNA1, PLEKHM1, MAST2, CST6, DGCR2, PTPN13, LEAP2, GAL3ST3, CRTC2, HM13, LRRC37A2, GATA4, MXRA7, LATS1, JMJD4, NBEAL1, ZG16, COLEC10, CYB5B, KDM2A, NIPAL1, RAET1L, L3HYPDH, MON1A, CHCHD5, TNKS, BLTP3A, NSRP1, CHRNB2, KIAA0586, DMRTA2, STMN4, SPIRE2, MST1, SUPT3H, COL7A1, ELOVL3, CDK15, SREK1, RASL11B, SF3B2, TLCD1, BEST4, COMMD7, SLC34A3, FAM53B, AKR7A2, ATG13, BOLA2, EPS15, TOMM40, CMPK1, NPR1, IBA57, MEIS2

Column: 41467_2022_31086_MOESM4_ESM.xlsx-SI-Data_4-Unnamed_7
Caption: strong support of a distributed genetic architecture in the hippocampal formation. Multivariate GWAS revealed **1**  Supplementary Data 1-19
Genes (892): RSPO2, NBL1, QRICH1, CELSR3, UBE2Q1, CYRIA, LRP8, FZD9, TSPYL6, EML1, ZNF423, WDR12, ARB2A, GMNC, S100A5, HECTD3, AARS1, NEIL2, AFAP1L1, TRAIP, DCST1, GINS1, TPRN, CDK15, RAPGEF6, PRMT7, ERC2, EEF1AKMT2, ADAMTS9, TAL1, TOMM40, PITX3, PSD, SPTBN2, CISD2, OGA, YIF1A, CMPK1, CTSB, ADGB, SAMD5, NPR1, NECTIN2, SMPD3, MYO18A, CDK10, SOX7, BOLA2, PACS1, SOAT1, RNF11, THBS3, VCAN, NCKAP5, ACP2, MUTYH, DPP7, MRPS9, CNIH2, FANCC, GNAT1, YPEL3, HDAC9, CDC25A, ACSL6, CORO1A, DBF4B, TMEM219, ARFGAP2, NUAK1, ALPK1, SLC6A4, SPIRE2, ATRIP, PBXIP1, TREX1, SLC39A8, PABPC4, NIP7, VAMP3, FRYL, ITGAL, PDPR, CST7, P4HA2, FBRS, ENTPD6, KRTCAP2, FOXG1, SUPT6H, FANCA, DDB2, L3HYPDH, ZNF608, ZSWIM5, SLC10A4, BCL2L1, AMDHD1, CALHM3, UTP4, C1orf35, SULT1A3, MACF1, FBLL1, CCDC51, TBC1D10B, CDC42EP3, SLC4A10, RNFT2, NFAT5, DAG1, UCN2, LRRC37A3, PRSS38, ZNF783, NBEAL1, BOLA2-SMG1P6, KIAA0586, DCTPP1, TUBB4B, ASH1L, ROR1, PLEKHM1, RASL11B, CFAP141, MAP3K1, ARHGAP22, MAST4, PYGB, S100A6, ERAL1, ATOX1, FZD2, CYP17A1, C16orf95, INTS3, CACNA2D2, BDH2, TRIM46, CZIB, DACT1, OXCT2, CYP46A1, PDE8A, AKAP13, DOC2A, ZNF771, SOWAHA, FOXS1, AMZ1, ZNF592, ADAMTS18, GJC1, ADAR, GBF1, RASSF1, CLEC18A, TMEM273, FBXL15, DNM1L, MAL2, TTYH3, BPNT1, ZNF425, NEUROG2, NMT1, CDH1, RWDD3, RPL23A, KLF3, TOP6BL, BMP8A, ULBP2, ERCC8, DSCC1, USP46, TRPS1, CELF1, EDF1, KANSL1, SCUBE3, UBA7, RNF123, TNKS, TRIP11, SLC28A1, CREB3L4, PHF12, WDR6, ZSCAN2, FBXO16, IP6K2, AUTS2, CCDC183, INVS, HM13, STMN4, NDOR1, DEPDC1B, VAC14, NPL, ATP5MK, FOXD3, LEAP2, BANK1, ADAMTSL1, PAGR1, APEH, BCL11B, AFF1, H2AC25, RAET1L, SAPCD2, NINL, GLRA1, GIT1, TLCD1, UAP1L1, POMGNT1, ANAPC2, C8orf74, CHSY1, HPCAL4, PRR29, KLHL8, TIMM9, PPP4C, CDC42SE2, RBM6, VPS9D1, FOSL1, DPYD, MSRA, CWH43, MUC19, SLC68A1, KAT8, BOLA2B, EXOSC6, ID1, GRAMD2A, KLC2, NUP43, FAT1, KMT2E, ZNF589, ABHD15, STX8, DMRTA1, SUFU, EFNA4, PIPOX, ENPP2, EFCAB5, UPK3A, VANGL2, TSLIG2, BICD1, VCPKMT, SPI1, PXDN, ZCCHC14, TMA7, BICDL1, DMRTA2, ALPK3, ABI2, EPRS1, NELFB, APOC1, CPT2, HAX1, INKA1, SAXO6, DMRT3, KLHDC8B, DPP4, H3-4, DGCR6, NME6, APOE, UST, TSPAN1, DGCR2, FNDC3A, G3BP1, TXNDC5, NUP210L, DEFB115, ASB7, GNA13, DPM3, PFKFB4, CHRM4, ZNF786, MEIS2, MTX1, VIT, LRFN4, MAPT, FIBP, CD2BP2, LEKR1, KBTBD4, GOSR1, S100A4, ARID4A, TANGO6, FGD4, COLEC10, FBXO21, GPATCH8, LRRK1, REM1, SYCE1L, NOS1, RAB1B, MTMR9, CHRNB2, GJC2, PXN, MOBP, ACTR10, RNF208, DOCK3, EFNA3, SPATA33, LACTBL1, CYB5B, DEFB118, NDUFS5, SNAPIN, AKR7A2, CARF, TESK2, RAD51B, FAM20B, TESC, NSRP1, PGM1, GATAD2B, EML6, SF3B3, RAB13, QPRT, EFNA1, CORO6, HEXIM1, JAG1, ELOVL7, FAM86B1, CFAP61, PLA2G2D, RNF224, TBR1, LRP11, DENND4B, PCNX4, SLC30A10, ARF1, H2BC26, YY1AP1, DEFB135, WNT9B, ETFBKMT, MXRA7, MSTO1, SNAP47, GNL3L, DEFB116, STPG3, CUEDC2, SMC1B, WIF1, LSMEM2, MSRB3, CDHR4, MON1B, IHO1, HAS3, CRHR1, MTCH2, NMB, SOS2, GAL3ST3, TPX2, TUSC2, CRYBA1, CR1, FNIP1, FBXW8, SLC22A5, ENTREP3, RIN1, SLC34A3, CAMTA1, MUC1, GLIS1, RAET1G, GPBP1, AMIGO3, RBM5, PRRT2, PDRG1, CHCHD5, CCDC91, UBTF, IRAG1, CSF2, DHRS13, GBA1, PLA2G2E, PSMA3, RNASEL, ITGA4, TOMM20L, PKLR, CLDN23, OBSCN, GFAP, RNASEH2C, FZD10, P4HTM, FLAD1, AMT, TRIM9, PKDCC, OCIAD2, CALHM1, MIER3, CIMIP6, SPDYC, CIMIP7, COL21A1, RNF187, LARP7, ERI1, TMEM141, WDFY4, SUPT3H, VWDE, CHTOP, ZNF212, SLAIN2, ZAR1, QPCT, CCDC163, RAB3GAP2, PSMD14, IBA57, MST1, MPP2, GDPD3, FBXW12, HEATR5B, RAPSN, PCGF6, SHE, POU5F2, S100A13, PPP4R3A, CDKL1, GATA4, SEMA3A, SSBP3, L2HGDH, UBE2D3, TOE1, STIL, PTCH1, MED27, TLR1, RIN3, RPLP0, RIBC2, CYB5R5, ACTR1A, CAPN1, CDC42EP1, FAM89B, PMVK, NT5C2, DAAM1, GNA12, USP17L2, FAM170B, SOX9, PGLYRP3, TIPARP, ZNF48, IRF1, ABHD12, TCF25, FAF1, PDLIM4, VSX1, S100A16, UQCRQ, TOR3A, FMNL1, DMRT1, NR1H3, ZBTB20, DUSP15, TEX38, CCDC88C, NR2F1, PDCD11, RAET1E, PDZK1IP1, CCDC71, TBC1D17, EIF2S1, SLC27A3, INPP5E, INA, TBX6, FAU, TANK, KCNN3, BRMS1, MTSS2, TAF11, RPL10A, SEZ6, GCN1, NPIPB11, AQP10, MAGOH, SIRAL2, NEK8, TUBB3, DEFB107B, SEMA3F, SLC26A6, GMPPB, RPS23, FOXE3, RHOA, NDUFAF2, SLX1A, SPATA2L, SEC11A, LHPP, LTAP1, CDKN2C, C7orf33, TRAF2, NICN1, SREK1, IFRD2, ALX4, MAPK3, DEFB136, SSNA1, SSH2, FOXD2, BLMH, FCSK, PABPN1L, CHMP1A, TRIM8, NPRL2, GRIP1, RREB1, CXCL12, MYLK2, SCFD2, ANKRD13B, DENND1A, ARIH2, RPSA2, CTSF, USP19, WNT3A, MST1R, NR5A1, ZRANB1, LAMB2, VPS4A, MADD, EVL, ARL3, TRAF4, ZIC1, SLC35G5, ZC3H12D, MAPKAPK3, HYAL3, STH, THAP3, ZNF337, IARS2, EIF2B3, ZNF282, ZNF785, SPTBN1, ZNF768, LEMD3, PRODH, SLC22A4, NDUFAF3, ZNF688, ZNF276, FDFT1, FGF18, LHX2, CALHM2, MMP21, GPX1, COMMD7, SHROOM1, ZNF747, UROD, MDK, GSDME, BEST4, PACSIN3, IL34, WWC1, NCKIPSD, BORCS7, ZFP90, SEMA4A, PDF, RFC5, MYBPC3, THSD4, SLC25A39, LGALS2, ROBO2, KIAA0825, DEFB134, JTB, PDIA4, C17orf58, DEFB119, GPR135, CHTF8, RAB34, MFHAS1, GRN, TMEM151A, UBAP2L, DMAC2L, C4orf36, FZD3, MC1R, TPM3, HYAL2, TTLL9, SF3B2, CIT, ASTN2, MAP4K5, ARL17B, USP4, KDM2A, LINS1, SLC39A1, PTPN13, PRSS55, ZNF398, NPDC1, GON4L, IL3, EHBP1L1, ASPHD1, MTHFSD, TRMU, SHISA5, DAP3, ZNF705B, AS3MT, NUFIP2, FAM53B, ANKS1A, CAMKV, CD248, SPARCL1, GNAI2, HARBI1, TMEM89, KCTD13, TRIM35, ZG16, PRKAR2A, LENEP, NOB1, ARL17A, ABRAXAS2, TCF4, FAM222B, ADAM15, PLEKHG1, ZNF408, PAPPA, FAM117B, CST6, EFCAB14, SETD9, STRN, IFIH1, C3orf62, GTSE1, HPDL, ARHGAP27, NTN1, SAV1, UQCRC1, RNF141, MAST2, ORC5, KATNA1, MAN1B1, NQO1, SDF2, RPS27, RPSA, TMEM106B, ICA1L, RUNX2, HAPLN1, CATSPER1, MICOS10, EFTUD2, IP6K1, SMURF2, SMIM29, GRIN1, B4GAT1, LRP4, SPATA32, ZGRF1, GUK1, DEFB121, RAB23, MRPL55, SPRING1, HYAL1, XKR6, HRK, EPS15, MAP2K5, HSD17B3, ZNF705G, GDF9, SSR1, FAM86B2, NCK2, RP1L1, ATG13, TP53I13, CLEC18C, PPP1R3B, BSN, PSMC3, CASQ1, TRIM32, RAPH1, CSTPP1, CAPZB, ELOVL3, NOLC1, PRDX1, S100A7A, PTPMT1, EXTL3, LAMC1, IMPDH2, SFXN2, SLC66A1, ATP1B3, MRPL49, TMEM203, LAMC2, NANP, DALRD3, RPEL1, CCM2L, ARMH4, SLC50A1, BLK, SNRPC, AJM1, ARRDC4, ILRUN, DEFB130A, ZNF32, PROCA1, SLC29A2, LRRK2, DEFB123, ANKRD55, ERP44, ADAMTS10, MMACHC, DEF8, COX4I2, DCST2, GRK2, DHRS7, ZIC4, FAM43A, CHRNA2, STX17, DPEP1, DCAKD, SLX1B, NTN4, MON1A, MYL11, SLC4A1, LATS1, ZNF764, NIPAL1, ZFP36L1, EFCAB13, PPIL4, ATL1, TCTA, CRYAB, SPN, TFDP2, DIO1, SNTB2, FDPS, SLC9B2, SGCB, GPR45, CIMIP2A, PLXNA2, FAM180B, IL13, TRIM17, C12orf43, CYP20A1, RDX, SPARC, RIT1, GLIS3, CRTC2, LYPD1, PDZRN4, INO80E, CHST12, TMED6, WWP2, PIK3R3, AXDND1, DNLZ, WBP1L, LRRC37A2, TAF5, TNIK, FAM167A, CCDC85B, FLOT2, ZCCHC10, CATSPERB, PCMT1, TBC1D30, MAP1LC3B2, NSF, ERVMER34-1, SLC25A20, TERF2, GINM1, JMJD4, CNNM2, COL7A1, BANF1, CAMP, HCK, LRRC37A, OCIAD1, RUSC1, CYSRT1, COG4, VSTM4, PTPRJ, COG8, WNT5A, POU3F3, HCN3, PRAG1, SPPL2C, ULBP1, ATP8B2, WNT3, PINX1, BLTP3A

Column: 41467_2022_31086_MOESM4_ESM.xlsx-SI-Data_5-Supplementary_Data_5_Genome-wide_gene-based_association_analyses_for_HIP
Caption: strong support of a distributed genetic architecture in the hippocampal formation. Multivariate GWAS revealed **1**  Supplementary Data 1-19
Genes (296): YIF1A, SNTB2, ARID1B, ERI1, PSMD14, TESC, FAM3C, KLC2, TIPARP, PPP4R3A, SPPL2C, JTB, SLC39A1, ASTN2, COG8, GINM1, BORCS7, CSRNP1, ARL17B, CRTC2, RP1L1, MEIS2, ABRAXAS2, NDUFAF2, MYLK2, LRCH1, ACTR1A, PLCL1, TBX6, TNIK, SLC25A20, CPT2, ERP44, SAMD5, CIMIP7, EPHA3, P4HTM, SLC68A1, SHROOM3, FAM170B, PACS1, LATS1, OCIAD1, ZNF425, HAX1, DAG1, SEZ6, ALX4, CCDC91, ANKRD13B, CZIB, NIP7, ARHGAP27, TPX2, PYGB, IP6K1, RASL11B, KIAA0825, CAMKV, ANK3, EFNA4, WDR6, IRAG1, MYO18A, ZNF786, ENPP2, PDF, LAMB2, MAL2, GNA13, IP6K2, SLC6A4, SPTBN1, SATB2, RBM6, MSRA, CCDC88C, ORC5, BCL2L1, USP4, TMEM106B, MAPK3, TANGO6, RHOA, CORO6, SETD9, FGF18, LAMC1, KATNA1, KLF3, MAGOH, QRICH1, USP46, DEPDC1B, NBEAL1, TPM3, CARF, ARIH2, AFF1, RREB1, CMPK1, SPRING1, COX4I2, WNT5A, EFNA3, FRYL, IHO1, DEFB134, AS3MT, LEMD3, TMEM151A, DALRD3, LRP8, FIP1L1, HAS3, AMZ1, ABHD12, RAD51B, C4orf36, TFDP2, EML1, KCTD13, CELF1, DAAM1, ZIC4, IL34, RSPO2, L3HYPDH, ATOX1, RNF123, FAM53B, POU5F2, CDHR4, DDB2, EEF1AKMT2, ICA1L, ELOVL7, UBAP2L, XKR6, ZNF282, NSF, SUFU, ERAL1, USP19, ZIC1, TRAIP, NSRP1, RAET1E, PLXNA2, MLH3, MRPL55, LHPP, LTAP1, GMPPB, ROBO2, CENPW, ERC2, GMNC, INVS, TERF2, DMRT3, UBA7, NUP210L, GATAD2B, BLK, NICN1, GINS1, MIER3, EFNA4-EFNA3, CFAP141, FOXS1, SEMA3A, KANSL1, MFHAS1, RAB13, NTN4, NPM1, STH, STIL, DPP4, CSF2, FAF1, MTMR9, WWC1, C16orf95, LRP11, PHF12, FOXG1, PXN, DEFB136, AUTS2, CFAP61, WDR12, RUNX2, LRRC37A, CRHR1, LEKR1, FOXE3, TMEM273, ACP2, TMED6, CCDC71, ADAMTS9, PARD3, DHRS13, TRIM32, APOE, EIF2B5, FBXW8, TAOK2, PTCH1, CORO1A, TMX2, EXT1, QARS1, MYBPC3, ASPHD1, GNA12, AMIGO3, NUP43, FOXP1, RBM5, CREB3L4, RABGAP1, MON1A, EIF2B2, FZD3, CHTF8, MAPT, ZGRF1, VPS4A, SIRAL2, PPP1R3B, PCMT1, TRPS1, HRK, NDUFS3, STRBP, UTP4, PLEKHM1, NAV1, ARB2A, DENND4B, POU3F3, PRKAR2A, TRAF4, DACT1, ERCC8, ADGRV1, ADAMTS18, CCDC175, TCTA, TMEM219, SSBP3, TMEM167A, P4HA2, AKAP13, GPR135, ADAM15, VCAN, SLC4A10, WIF1, ADAMTS8, ZBTB20, CHSY1, WNT3, ZNF398, TRIM8, KLHL8, NT5C2, BICD1, BTRC, PDLIM4, PIPOX, CDKN2C, MSRB3, CNIH2, NTN1, MTSS2, CNNM2, ERVMER34-1, MAP3K1, RNFT2, SSH2, UBTF, PDZRN4, FOXD2, MAST4, EFCAB5, VSTM4, HDAC9, DENND1A, MST1R, RASGRP3, FAM222B, GDPD3
